Source: Rummagene, which extracts columns of genes from supplementary tables. Genes are given as human symbols even where the study used another organism, and not in the table's order.

Genes (9): ATM AKT1 ALK BRAF CSF1R CDKN2A CTNNB1 CDH1 APC
Column: Table1.DOCX-2-ABL1
Caption: Click here for additional data file

Genes (9): FLT3 FGFR3 FBXW7 EZH2 ERBB4 FGFR2 FGFR1 ERBB2 GNA11
Column: Table1.DOCX-2-EGFR
Caption: Click here for additional data file

Genes (9): HNF1A KIT IDH1 HRAS JAK2 IDH2 KDR GNAQ JAK3
Column: Table1.DOCX-2-GNAS
Caption: Click here for additional data file

Genes (9): NOTCH1 MET MLH1 PIK3CA PTEN NRAS NPM1 PDGFRA MPL
Column: Table1.DOCX-2-KRAS
Caption: Click here for additional data file

Genes (9): TP53 SMAD4 STK11 RB1 SRC RET SMO VHL SMARCB1
Column: Table1.DOCX-2-PTPN11
Caption: Click here for additional data file

Paper: PMC9644235
